Gene lists read by software from the paper's tables and supplementary files (Rummagene). Names were converted to human gene symbols, whatever the organism studied; row order is not kept.

Genes (11): ACSL3 ACTB AR FKBP5 GAPDH KLK2 KLK3 NKX3-1 PLPP1 RAB3B STEAP1
Column: ijms-26-01341.nxml-Table_A2-Gene; ijms-26-01341.nxml-Table_A2-Ensembl_Ref

Paper: PMC11818903
